Gene lists read by software from the paper's tables and supplementary files (Rummagene). Names were converted to human gene symbols, whatever the organism studied; row order is not kept.

Genes (20): SLC9A3, LGALS9, SELP, HNF4A, GALC, IL23R, MAN2A1, IL10, RORC, IL2RA, IL6ST, TMEM258, FUT2, SELL, STAT3, MANBA, BACH2, IKZF1, SELE, C1GALT1C1
Column: v1.xml-Table_1-Gene

Paper: PMC8211394
